Paper: PMC9764199
Source: Rummagene, which extracts columns of genes from supplementary tables. Genes are given as human symbols even where the study used another organism, and not in the table's order.

Column: mmc1.pdf-1-Name
Caption: Supplemental data
Genes (23): ALDH6A1, ARFGEF2, CBARP, DHX35, ESF1, ESRP2, FOXRED2, GK, GTF2A1, LNX2, OTUB2, PAQR5, RCAN1, RMC1, SECTM1, STK4, STYX, TAF4B, TIMM9, TPP2, WDR62, ZNF207, ZNF74

Column: mmc1.pdf-2-Name
Caption: Supplemental data
Genes (30): AGPS, ARL4A, BATF3, BMP2K, CAD, CCNYL1, CGN, CNNM2, COA7, DNAJB9, DPH2, GKAP1, HNRNPA3, METAP1D, MTDH, NEMP1, NOCT, NUP188, PIP5K1A, PLEKHA6, PRMT3, RBM15, RRP9, SIRT1, SLC25A32, SRFBP1, THAP6, TRIP6, TSEN2, UTP20
